Paper: PMC12569515
Gene lists read by software from the paper's tables and supplementary files (Rummagene). Names were converted to human gene symbols, whatever the organism studied; row order is not kept.

Column: skaf339.nxml-Table_3-Gene
Genes (7): NEMP2, INPP1, HAUS5, OSGEPL1, MFSD6, COL3A1, COL5A2

Column: skaf339_supplementary_data.xlsx-Supplementary_Table_S6-Unnamed_1
Genes (1754): ACSS1, OSBPL6, TSPAN6, CCN5, TFAP2B, PROCR, SLC41A2, TSPAN11, CHST8, MOV10, APOLD1, COL27A1, BMP5, EPHB6, HTR2A, AMDHD2, TM6SF1, MYORG, LRRC31, TMOD3, AOAH, SLC60A1, STARD8, GFUS, SEPTIN7, GMPPB, KCTD9, LRP1B, CHIC1, BMPER, MEDAG, SYP, PCK2, ZNF365, CHRDL2, BIN1, NKAIN2, COPZ2, CHAC1, CILP, RARB, AIG1, SLC28A3, BHLHA15, FOXJ1, FAM169A, MYB, WARS1, FAM180B, PIEZO2, HEPACAM2, ESRRG, HKDC1, FCER1A, DES, DIP2C, ALG3, HSPA6, SFRP4, DOLK, KLHL20, KLHL38, HDX, EBP, PPFIA3, ARHGAP44, PAEP, CCDC112, YARS1, GNMT, SNCAIP, KIF20A, SDR16C5, GNAZ, IRF2BP2, TIPE3, SLC6A11, DLX4, MGAT4D, TRPV6, MBNL1, PTHLH, ZDHHC17, EVA1A, PID1, MAFF, HS3ST1, ARSB, KRT78, ATF3, TMEM35A, RSPH6A, GADD45G, MEIS1, CD3G, RAI2, IL18BP, PRRX2, ALOX15, RASSF8, RPRM, LBH, COL6A3, INAFM2, CPT1B, RAB11FIP3, C17orf58, ASAP3, DIPK1A, TSEN15, KCNIP1, ZNF354B, TMC5, HADHB, CHL1, SLC7A2, SFXN2, GATA6, PCDH9, CLRN3, MARVELD1, KLRF1, FZD7, SGCE, CACNB4, DMRT2, CRISPLD2, GFPT2, DMGDH, COL4A1, RFX2, IER5, WDR35, PLIN2, ADIPOQ, ANGPTL1, KCNK2, PARP16, MAPK4, HSD11B2, PPP1R14D, EGLN3, CACNA2D2, H2BC18, SEC14L4, RBM11, IL7, MRC2, TAC1, AHI1, DLG2, MTARC1, LARP6, CTNS, PCYOX1, CCL21, CLSTN3, SOX9, CACNA2D1, RUNX1T1, ADCY2, SCUBE1, P2RY2, FAM181B, PDZK1, EBF3, TRIM66, SGMS2, BMERB1, PTPN20, LUM, SNX16, SLC17A9, RASA2, LRRC66, COL16A1, SHOX2, INHBB, B3GAT1, SMOC2, JUN, SSR4, KBTBD3, CPEB1, SLC41A1, IGFBP4, SRF, MYH2, TCEAL9, ACLY, ADAMTS16, ASPHD2, RECK, CDC37L1, SH3BGR, PFKP, KIAA1614, MAOB, CLDND1, SEC16B, NOXO1, C2CD4D, KCNE1, MRAS, COL6A6, FCGR2B, KCNJ15, GRIK4, PIWIL3, CPXM1, TMPRSS4, IFT74, CAPN13, STC2, MPP7, VKORC1L1, DST, KIF27, TMEM74, SLC35E3, RHBDL1, SERPINB5, NFATC4, CENPN, MAPK11, PCOLCE2, DMP1, SERPINF1, KLHL29, TMEM190, FHAD1, SLC7A3, S100A13, PRR16, CIT, PCK1, KIF5A, PDE1A, GLYAT, ANGPTL2, ANTXR1, SP5, CA8, ITGB3, SHBG, MOXD1, STK31, YPEL4, PTGS2, MEI1, DNM1, SLC6A2, PLSCR4, TMEM45B, LATS2, HAND2, ACSM3, SLC10A6, GPR183, H2AJ, COQ10A, LRP1, GSTM5, HLX, SCARA5, MAN1A1, MICAL1, GPAM, CAMK1D, COL26A1, SYT11, DPM2, RHOV, NAB2, RNF222, KNG1, SLC22A31, APCDD1, CCDC146, PLA2G12B, TPCN1, NCR1, FHL1, MDGA2, BMX, DACT1, SCRN1, FCN1, LY6E, ZDHHC2, KIF19, MINAR2, HRH1, TRARG1, SLC38A4, F2, CPNE4, MKS1, GLI3, PGLYRP1, CALML4, PLD1, FXYD1, C1orf162, GALNT10, FAM135B, EIF4EBP1, SLC1A2, ZNF696, GDPGP1, C2, METTL21C, PMEL, SH2D3A, SARNP, RAB3A, MED12L, SLC16A1, HPN, LHFPL6, TOX3, S100A10, GUCA2A, GLDC, IGFBPL1, CWF19L2, MCF2, NELL2, C5orf15, KCNS2, PABPC5, MMRN1, SLC16A14, PDLIM3, CHI3L2, STYX, GAS6, CLTRN, BPI, PHTF2, NRIP3, STAT5A, SYNPO2, THAP6, C1D, ANGPTL5, TINCR, PABPC4L, CHRM2, CETN2, ABCA9, SSPN, ROR2, CA2, DUSP15, PLEKHA3, CMBL, EPHX2, KCNE3, EZH2, UGDH, ABCD2, IDO2, H1-3, CHODL, ARHGAP22, OCIAD2, NEXN, CEACAM19, TPD52L1, DNAJA4, TMOD1, SARDH, PCOLCE, DPP4, SRD5A2, TFF3, NBL1, TENM4, VIM, SDSL, ETV1, KANK1, HTRA3, PLN, TRAPPC6A, BLNK, TMPRSS2, LGALS12, SULF1, IDH1, PYCR1, DIXDC1, SHCBP1, SCARF2, TKT, MINDY4, GPRC5A, GLRA3, ABLIM2, RAB34, EXOC3L2, DYNC2LI1, ERBB4, PTN, KLHL41, ZNF449, CHMP4C, GRP, FBN1, SLC35A3, TIMM8B, ELL2, SMO, XDH, SRGAP3, ST8SIA6, CIDEC, PLD5, SNCG, ITGB8, PCSK1N, TWIST1, LONRF1, TBX3, KCNG1, CIMIP4, YPEL1, MYOF, CFL2, ASS1, ACSM1, ADAMTSL5, CYP24A1, GPR68, QRICH2, LRRC75A, XIRP2, KANK2, FAM13C, SEMA3B, TRIM46, QPCT, THNSL1, FKBP7, RBMS1, RPS6KC1, MEIS2, MTFR1L, KRT80, FOS, LRRC7, HACD4, PPA1, PHETA2, SLC22A3, SEMA3A, FAM78B, HOXC6, CDKN1C, SYBU, PRR15, CDH4, SMOX, CEP20, PPP1R3C, ECM2, SERHL2, CXCL17, VILL, FLT4, GCAT, ATP7B, GSC, PHF21B, PLEKHH1, TBC1D2B, P2RX1, FCHSD1, CLGN, GSS, SULT1B1, PLCD3, ARL13B, MAGIX, ZNF521, COL14A1, DDAH2, SORCS1, CDH10, ARHGAP15, FAM81A, GARNL3, CLDN11, AKT1S1, B3GNT9, LRRC4C, FOLR1, DMRTA1, FOSB, CHN1, SERPINE2, CTPS1, CCNF, CREB3L4, FBXO44, CAST, FGF16, PADI2, DENND2A, HOMER1, C5AR2, TMEM67, PTGDS, NUP62CL, SLC16A11, SMC1B, STMN2, BNIP2, FGF2, LDB3, FGF10, RRAGD, MCTP2, NCBP2, TRPM6, DZANK1, PLXDC1, PDP1, ABHD11, FGFBP1, CAMKK1, SNX25, MMP27, FBXO16, IFT81, ATP13A4, RNASET2, IRAG1, SHISA4, SPIRE1, LDLRAD1, ANTXR2, LIPA, SSX2IP, SLC44A4, B4GALT5, SLC40A1, MYOC, TIMP2, ACE, SNX21, C1QTNF2, LARGE2, ADGRG7, CTSV, SPAG6, NR2F2, MUC15, RBP4, SPIC, KLHDC1, KRT222, CAPN6, ADGRD1, RGS16, EGR1, PLA2G4F, MMP2, SESN3, GPR85, SOCS3, EMX2, LRP3, AQP9, LGI2, PLCXD3, FGFR1, ARHGEF33, DCN, ELAC1, MYO3B, RELT, ADAMTS1, SLC27A6, SGSM1, MATN2, SPAM1, AGPAT1, GABRA2, PTPN21, MME, KCNC3, BMP4, PTGR1, CBX3, IFT38, IL6, CCN2, PRKD3, PTPRS, CDH13, SYNGR3, FKBP11, PFKFB1, PRSS36, SLC31A2, THBS2, IGFBP3, C1QTNF7, C12orf75, FIBIN, SVBP, CNPY4, LRRFIP2, BMI1, SGCG, MYH7, KCNK6, TPST1, ADGRA2, SH2D6, FAM133B, MYH6, HIC1, ZFP2, SYT13, GSPT2, ABCA3, NPHP1, SOX10, ANO3, COLEC12, ZDHHC14, FBLN1, GXYLT2, AGTR1, EREG, DKKL1, TGFB3, PLIN4, PEG10, ST3GAL6, MCRIP2, ARHGEF40, TFR2, APOD, SRM, BBS2, PTGER3, SAV1, ISL1, PRSS57, FSTL1, GJB5, IL33, PTGFRN, KCNH2, NMRAL1, GSN, IL16, C1orf210, GALNT16, KIF12, HAS2, FEZ2, ITGBL1, RBM12B, OSCAR, PRELP, DYNLT3, PPL, CST3, IKBKE, HYAL4, SLC39A8, RNF157, ITGB5, THBS3, NTN1, HS3ST5, PLA2G4A, ANKRD29, PKHD1L1, BNC2, CSN3, TENM3, CDHR1, LPAR6, DBN1, SLC24A2, SLC2A9, P2RX6, THRSP, VSTM4, ENTREP1, ENC1, SACK1F, NOTO, TCN1, PDE3A, DSCAML1, ESR2, GSTA4, LY6H, ATP2A3, FLNC, PAM, GPR176, SNX31, INTS2, SLC25A34, CLSTN2, GPC1, EFEMP2, CCDC34, BGN, CFAP45, LIF, EPS8L2, TSPAN2, TMEM47, PDZRN4, SEPTIN9, NWD2, MAMSTR, GRIA3, TBC1D24, GMPPA, FGF7, FMO2, FGB, ZFP14, ASTE1, RHOF, ELL3, CHKA, NXPH1, B4GALT6, FAM167A, NLGN1, ENDOD1, CEP112, TNFRSF18, KCNN4, LYPD6B, MMP12, FZD5, BBS7, SHF, QNG1, KIT, VSIG4, ADAMTS20, IRX2, C9, CD302, LAT2, FGF3, DPT, LBP, CSDC2, MPC1, TTC23L, ACSM4, CCBE1, DORIP1, PDE11A, TYR, SLC47A1, SLC1A5, CAMK2N1, RBPMS2, CD8A, HPCAL4, ST6GALNAC6, SYVN1, CLDN1, C1R, FUT2, BCAT1, PLCD1, HAUS2, UBTD2, CYP4V2, MMP16, KIF7, IFT57, COL1A2, KIRREL3, GBGT1, CAMK2A, CDC6, UGT8, KERA, COL23A1, DRC4, LRRC9, DAB2, CARS2, SEMA3C, MVD, GRAMD2A, OTULINL, H1-6, ADIRF, RILPL2, TSPAN5, ASGR2, ARMCX2, ANKEF1, RSPO3, LIPC, P3H3, FRMPD3, PNMA1, GLT8D2, CLMP, TMEM98, CREB3L1, DCST1, PDPN, FGF9, STARD3NL, IGSF6, IFNLR1, TMEM255A, EPOR, PLIN1, THSD4, ELOVL6, AMOTL2, CITED4, OLFML1, SLC5A1, CLDN5, CNKSR2, STK32B, MID1IP1, PI16, TMOD4, SLC25A21, SELP, ZC2HC1B, TMEM61, ITIH4, SIRPB2, SLC35A1, PLLP, FLRT3, ANK2, SNED1, SLC13A2, SERPINB12, TH, SLC16A7, GREB1, TLCD1, MXRA8, MYH7B, CIDEA, SMAD7, EIF5A2, EML5, CCDC13, SUOX, BICC1, PLXDC2, FASN, CNTN1, GSDME, RAX, FBLN5, FKBP9, NFYB, SLC4A10, ARFIP2, GJB3, CDO1, PCYT2, TMEM132C, RILPL1, LYPD3, MMP14, TNFRSF21, GALE, BEND6, FAM174B, ACTR6, RNF19A, AGR2, KCNA6, PLIN5, LSAMP, MYL7, RETREG1, CMKLR2, RPS6KA2, SLC39A2, PTGIS, BEST3, RPGRIP1L, ABCB11, ITIH5, CYGB, SLC66A3, TDRD12, GABRP, MFAP5, KCTD1, BMP7, ACKR3, LRRC49, FANK1, P4HA3, RGS2, ASPN, AP1S2, NPL, GPC3, NMT2, PRADC1, POLR2L, AP1S1, GRID2, GEM, PRSS8, TCEA3, SYNPO2L, KHDRBS3, BTBD1, SVIL, ZNF354C, KRT77, SLITRK2, KLRK1, SERINC2, RFX8, RAMP2, STRA8, ARID4B, AQP5, ADRA2A, DISP1, LPAR1, C22orf15, TNFSF13, WASF3, MYOT, FAM171B, KLHL4, GP2, SCN3B, PLEKHA4, PDE6H, SYNE4, MIOX, TTC21B, PLS1, RPGRIP1, APRT, SLC25A35, SLC35D2, CHADL, ZP2, SPOCK1, IFT27, ARMH4, TRPV5, ADM2, VSIG10, DNAL4, CCN6, ZBED8, KIF3B, TMEM38A, TMPRSS15, TMEM120B, IQCB1, HIF3A, ADRA2C, TRAF3IP3, C8G, P2RY12, FAM3D, ZNF660, CCDC148, ATP2B1, BRINP1, GIPC2, SCN5A, XPNPEP2, DDAH1, PFKFB4, GATM, CKM, CFAP161, VNN2, NOXA1, NRAP, SNX9, ISLR, CDH8, SYCP2L, PTPRD, MPV17L, TRERF1, OGN, SLC2A3, ARHGAP29, UGCG, PPP2R2B, REM1, BIRC2, CBR3, TMEM200A, CDC42EP2, SPON2, LAMB2, ADAMTS19, AREG, NCOA7, CRTAC1, CFAP65, PRKRA, HSPB8, TMEM17, OSGIN1, FABP3, LTBP3, PIGR, GPRIN1, AFAP1L2, CYP2F1, BARX1, MELTF, GAL3ST4, TM4SF1, NCMAP, IFT25, DPYSL3, NGEF, CAMK1, PYROXD2, GATA1, SLC16A9, TCFL5, CISH, HSPB7, BHLHE41, ELAPOR2, SLC6A17, PLXNB3, PHACTR3, PACRGL, ATP23, TBX15, RAB3IP, RGS6, UPK2, SLC19A1, STAT4, COL9A1, PDGFRL, TCEA2, SELENBP1, PLAT, ANKRD37, C6, BSPRY, GPR155, UPK3B, PKIB, CFAP300, SEC14L6, MFSD2A, EMCN, MEST, CLDN8, RNF182, MAP1B, NXPH2, TPPP, CTH, ADAM23, KBTBD12, GPM6A, DCLK2, MBOAT2, CRIP3, MIMS2, HHEX, AK1, ALOX12, SLC67A1, RAB2B, TNFRSF19, CSGALNACT2, ST3GAL3, PEX13, COL6A2, COL3A1, CFAP96, IL23R, FGL2, ELN, GRIA1, ST6GAL2, E2F1, PRAF2, SNRNP27, TGM5, ZNF512, ACSS2, NAPEPLD, DAPL1, HYKK, ASNS, ADGRB3, MYO3A, GAS7, MFAP2, OSR2, MAK, SRPX, FMO3, TMEM237, LALBA, ARRDC1, ARL6, ST8SIA2, HDGFL3, GHR, SLC13A3, CHRM1, C8orf48, POLK, PDE6D, GREM1, GPM6B, VXN, TLL2, NHSL1, ZBED3, TBCCD1, ACVR1C, FLRT2, ATOH8, ALDOB, PER2, EVI2A, SLCO1A2, TRABD, FMO5, PRRX1, BICDL1, UNC45B, MAT1A, ZC2HC1A, FAM110A, NKD1, TMEM50B, PTGFR, ITPKC, MIPOL1, RAB26, SFRP5, OMD, NECTIN3, FOSL1, COL4A3, FRRS1L, C11orf52, FUT7, MRGPRF, PIP4P2, BRINP2, CHDH, RADIL, SAMD14, KIF3A, REEP3, KLF12, RHOU, MOGAT1, SCG5, CYP27A1, CYP2U1, MST1, HOXA7, WNT10B, FAM216B, SLCO3A1, HS3ST2, CROT, C1QTNF3, FAM216A, CFAP73, DYNLT4, TPSB2, TM4SF18, RFK, DRD5, ARSK, ASIC3, SLC39A7, SRGN, TEKT1, CRIP1, LGI1, MORC4, HECTD2, CCND1, MAP4K5, ISL2, EDNRA, BMP2, ADRA1A, BICD1, RALGPS2, HOXC9, ITGA11, MARCHF7, G2E3, CCL19, H3-3A, POLR2K, P4HA1, WTIP, ZCCHC10, EFEMP1, PCDHAC2, KLK6, SBK2, GPR63, SERPINB8, CEBPD, ACHE, SLC50A1, PPP1R3B, GPR153, SPRED1, SMAD1, SCUBE3, NPNT, AP1M2, SACK1B, SLIT2, PLTP, FAP, TRPM4, NCF4, CD109, TAFA5, SLITRK5, SEMA3D, SLC38A3, IKBIP, XRCC4, RARRES2, IGDCC4, NAB1, RGS22, GPX2, SELENOM, KCNN2, ROBO2, PC, CAP2, KCNIP3, PIK3IP1, HPSE2, SLC25A47, CTNND2, SLC7A5, ETNPPL, DLK1, TMEM171, INSIG1, HSPA2, ZNF385B, ASPH, GJB1, JAG1, ZFP36L1, SLC35C1, LIPG, TREX1, ACKR2, IDNK, TULP3, STKLD1, NTNG1, PROK1, LCN2, NTN3, IFT80, EVC2, KCNS3, EYA1, PROM1, SFRP2, HHIPL2, FDPS, ACO1, SCP2, SNURF, SEC11C, CCN1, ZNF713, DHCR7, H1-4, SLC43A3, PODN, ARHGAP20, TARS3, ADAMTS2, ATP8B3, RAB3C, DKK3, CYP1B1, SNORC, ZFPM2, TRPC6, FAM174C, IL27, CDK15, PTCH2, CHRDL1, STX2, H1-2, LGR5, RGS7, PLXNA4, AGER, TP63, CDRT4, PROS1, PCDH18, GDF6, SCN3A, IFT22, RND2, SATB1, GLP2R, DSE, GUCY1B1, DMXL2, ALDH3A1, CEL, FLRT1, PAMR1, IFT43, DNAJB4, MYRIP, SERP2, AGPAT4, HOPX, CD36, EXTL2, ARRDC4, ATP2B2, CAPSL, GRK5, SLC24A3, POSTN, TSPYL5, CREB5, LAMA2, SIM1, SLC34A2, ATP8B2, P2RY13, SPRYD7, ZEB2, PTGER4, OSBPL10, PPP2R2C, SLC35A2, AACS, TMOD2, TMEM60, RAB3IL1, LIPE, EPHA3, POU6F2, SRPK2, TTC21A, SDK1, IGF1, ASPA, DNAJC18, GPR160, ITGB4, STK32A, ETV5, RNF175, ACSL1, GCK, TSPAN1, KL, HBEGF, COL8A1, WNT11, SHROOM1, SLC17A7, RAB30, PLEKHH2, CPZ, COLQ, DCPH1, CLIC2, PRDM8, CDH16, ADCY5, PTGER2, AOX1, WNT9B, MGST2, GALNT6, MPC2, CSRP2, PYGM, PROM2, GFRA2, ADAMTSL4, EEIG2, CCL28, F13A1, CXCL9, CCDC170, GAL, MIP, CDKL1, ADAM11, ENKUR, ATP2C2, UGGT2, RAB25, NRN1, VAV3, SCUBE2, KPNA5, FOXA1, GPR87, DKK2, PRDM6, CNTLN, PAPSS2, DHCR24, SLC22A16, JAZF1, BHLHE40, DEGS2, TBX5, B4GALT4, H2BC5, PPIF, KCNK5, ENPP1, VWA2, PEMT, ALCAM, TMEM88, ARL3, C1S, MAB21L4, CCDC69, SPON1, FAM177B, UPK1B, MZT2B, GNG2, MEX3B, SNCA, HAMP, STAMBPL1, CPE, ST3GAL5, HEPH, SLC37A1, NKX2-2, CADM3, TFPI2, DACT3, HM13, CXCL8, PRSS27, SLC25A22, FER1L6, SQLE, MAOA, EIF1B, VEPH1, KLHL33, STS, RASSF4, EDA, IFRD2, SAG, BTN1A1, PDZRN3, C5, DCLK1, PCDH10, CRYM, UPP1, LGALS1, HOXB4, CXCL12, AVIL, PDE8B, HHATL, GFER, RGS4, ARMC2, TMEM220, ATG9B, AOC1, GPC6, THY1, EBF1, BDH1, BPIFA1, GCNT1, RCAN2, GDA, CSRP3, LOX, FAM177A1, SEMA7A, TNFSF11, TTC9, CTSK, FAM20A, SLC5A5, HMCN2, F3, CDCA3, CD80, PDGFD, KCNH1, CD24, TWIST2, PCBP3, LPO, FAM171A1, SLC25A4, KLF11, SAMD5, ENO2, PLAC9, SDF2L1, GPNMB, MYL11, MSX2, RTN4RL1, LRRC3C, PLCXD2, CELSR1, PKD2, SVEP1, EXOC3L1, DGAT2, GLI2, SANBR, SNAPC1, CDC42EP3, SLC5A6, CCDC80, HOXD10, JUNB, GSTM3, NRL, AMIGO2, SBSPON, DDX50, GJA1, RIMBP2, SRL, MAP3K5, ELAPOR1, QSOX1, CDKN2C, CALHM5, SGCB, ATP6V1B1, THBS4, P3H4, STK38, ENTHD1, LYSMD2, STX1A, PITX3, SYNE3, GALNT13, SYT9, CDC45, CFAP418, DLGAP1, PPARGC1A, AKAP12, EPB41L3, FOXRED2, PGM5, SLC9A9, ITGA8, CAD, SERPINF2, CFAP251, ARMC3, DIPK2A, SLC39A12, PAPPA2, POLD2, PIEZO1, HECW1, MOCS1, MOCOS, LMNTD2, GSKIP, DSEL, OXLD1, FBXL22, STX7, CORO2B, S100A4, SIL1, FKBP14, CCDC138, MPO, B4GALT1, LRCH2, RBM7, PDXK, ID4, RXRG, NR2F1, FOXP3, ADH4, SLAIN1, EFHD1, TPPP3, TLCD4, SYCP3, AP1M1, TLX2, TNFRSF12A, CDC20, SVOPL, DGKG, EPDR1, MCTP1, CNRIP1, UNC93A, PLBD1, SPSB1, RELN, HRCT1, MAFB, MAB21L1, RND3, VIPR1, STC1, PGD, SIM2, SLC7A4, PLIN3, PDE4B, EPHA5, BCHE, CD83, GPAT4, FAM3C, ACKR1, SPHK2, CRISP3, OPN1LW, PAH, CHST7, CPED1, OCA2, SULT1E1, GABRD, OLFML2B, KLF10, WNK4, PANK3, GOLIM4, LGI4, FMOD, IL22RA2, TMEM184A, DOCK7, PDXP, WNT2B, BAMBI, FZD10, HSPB6, PTPRU, MAML3, HLA-DOA, MN1, NAALAD2, DNAI7, MKX, CDC14A, ANGPT4, AURKB, GTF2A1L, TECR, OGDHL, STAG3, HOXB7, GPC2, RUNX2, CFAP206, CFTR, AXIN2, FOXD2, AZGP1, APOE, SLC6A1, SOX8, ADCY10, DQX1, CACNA1D, GALNT17, TRABD2B, GINM1, IL33R, SH3GL2, FAM20C, METRNL, EML1, ZFHX4, TTC8, MITF, MFAP4, ABI3BP, SLC30A2, NSG1, TMX3, SLC25A29, SINHCAF, ADGRG2, EGR3, CENPQ, AMN1, EVC, ECT2L, ELF5, BCAT2, ZSWIM6
